Paper: PMC8315532
Source: Rummagene, which extracts columns of genes from supplementary tables. Genes are given as human symbols even where the study used another organism, and not in the table's order.

Column: pone.0254915.s003.docx-2-NO; pone.0254915.s004.docx-2-NO
Caption: 2020 military survey questionnaire, English.(DOCX)  Click here for additional data file
Genes (9): C4A, C3, C9, C7, C12orf57, C5, C2, C6, SUPT20H
